Paper: PMC10309555
Gene lists read by software from the paper's tables and supplementary files (Rummagene). Names were converted to human gene symbols, whatever the organism studied; row order is not kept.

Column: po-7-e2200543.pdf-5-2
Genes (16): BAP1, BIRC5, BRCA1, FAT4, IDH1, KDM5C, KMT2C, NF2, NFE2L2, PIK3CA, POLN, PTEN, SETD2, SMARCA4, TP53, VHL
